Paper: PMC6151946
Gene lists read by software from the paper's tables and supplementary files (Rummagene). Names were converted to human gene symbols, whatever the organism studied; row order is not kept.

Column: 13068_2018_1256_MOESM5_ESM.xlsx-Phospholipid-Unnamed_1
Caption: expressed genes were further subdivided into several pathways important to lipid production (Additional file **5**)  Additional file 5: Table S4. Differentially expressed genes involved in the different pathway including EMP, PPP, FA biosynthesis, TAG biosynthesis, phospholipid biosynthesis, TCA cycle, N and AA metabolism in two strains, and two nitrogen concentrations at different time points (T1, T2, and T3). The ratio is a log2-based value. All transcriptional differences are shown as the mean of duplicate log2-based values
Genes (16): ETNK1 GDE1 SELENOI CDS1 PSD KIF23 PPARGC1A GPD2 EBP PGS1 FGFR2 PSD2 PLB1 GPD1 CDIPT CLDN1
